Paper: PMC10616800
Gene lists read by software from the paper's tables and supplementary files (Rummagene). Names were converted to human gene symbols, whatever the organism studied; row order is not kept.

Column: fimmu-14-1271699.nxml--Unnamed_4
Caption: **Table 4**  Cluster of differentiation (CD) and alternative nomenclature of common ILC3 markersCD90CD117CD127CD161CD196CD294CD335CD336
Genes (5): IL17A IL7R KIT KLRG1 THY1

Column: fimmu-14-1271699.nxml--CD_nomenclature
Caption: **Table 4**  Cluster of differentiation (CD) and alternative nomenclature of common ILC3 markersCD90CD117CD127CD161CD196CD294CD335CD336
Genes (8): CCR6 IL7R KIT KLRB1 NCR1 NCR2 PTGDR2 THY1
